Paper: PMC11927119
Gene lists read by software from the paper's tables and supplementary files (Rummagene). Names were converted to human gene symbols, whatever the organism studied; row order is not kept.

Column: 12906_2025_Article_4841.nxml-Table_3-Node_name
Genes (9): BCL2, EGF, EGFR, ESR1, IFNG, IL6, PTGS2, TNF, TP53
